Gene lists read by software from the paper's tables and supplementary files (Rummagene). Names were converted to human gene symbols, whatever the organism studied; row order is not kept.

Genes (2028): MGAT4A JPT1 PRELP UTRN FBP1 ALCAM PLA2G2A GSTP1 RHOBTB3 POLR2A XRCC6 PCMTD1 EIF3H HSPB1 TMED3 CPT1A TMEM59 BNIP3L CD81 TUFM ZNF664 IDS IFIT2 LYPD3 HTRA3 GPX4 NBL1 MVP YWHAH LALBA HNRNPU RPL32 TSC22D1 ALDH3A2 UBE2D3 ACADSB ENO3 PLXNB2 ALDOA GABRP MYH9 CSE1L CSN1S1 NDUFB9 PDGFRB SLC19A3 PCSK6 CTHRC1 FLOT2 FUS MAOB NME4 MCM3 RCC2 SFRP1 LENG8 SOD1 RPN2 CANT1 CDKN1A B4GALT1 RHOA CKM BZW1 CTSH TIMP3 LPL VTCN1 RAB11FIP1 TACSTD2 FAM107B ATP5MC2 TRH FARP1 RPL22 CERS2 MYO1C H2BC12 TGOLN2 WARS1 UBAP2L RPS12 EGLN2 PSME4 KRT7 ITPRIPL2 GLYATL2 MYO10 IPO7 DCPH1 NHERF2 KRT15 BAMBI MAL2 MTURN ESRP1 NOTCH2 PPFIA1 CD36 WWP1 MAP3K20 ITGB6 PRPF19 RPL5 CALU SNRNP70 PDZK1 CMYA5 SYNM UFC1 LAMA5 HMGN2 SCARB1 CLCA2 HMGB2 GUK1 COPB1 TSPAN1 IRF2BP2 SRP9 NNMT KCNE4 DYNLRB1 EEIG1 ATP1B3 INSIG1 ABCA3 GPD1 TANC2 ADIPOR2 MME SOD2 SH3BGRL SPDEF CFD CAPG SCCPDH CD14 HLA-DRA PAM IDH2 BANF1 APOE GBP4 CLDN3 CD24 TMC4 PSMD8 ILF2 CCNG2 ATP2A3 UQCRFS1 RPS24 RPL4 ITGA6 RRBP1 LTAP1 MFGE8 SMOC2 EPHX1 SIPA1L2 JTB CGN VEGFA FURIN PYCR1 CASQ1 MMP2 MYADM CAPNS1 PGR RBP4 LUM GGCT TUBB SSR3 DAP DSG3 PDLIM3 BHLHE40 SF3B3 SURF4 HLA-DRB5 EDF1 DNAJC10 HMGB1 LIMA1 KLK7 BPTF ERBB2 TP53I11 CHI3L1 TMC5 ITGB4 PTHLH AGL MAN1A1 PGD PIP TYMP STT3A ATP5F1C MGLL RTN4 EMP1 MS4A7 CYP2A7 BPIFB2 CD34 CKB FLNC EHD2 KLF6 COL3A1 PTMA STAC2 GDF9 STC2 SMR3B AGT LSR DYNC1H1 HDAC2 CNDP2 CHST1 CTSA PABPC1 VWF CDK16 CYP19A1 TTC3 SCUBE2 BCLAF1 MXRA5 FBLN5 LAMP2 PLPBP PCM1 ERMP1 SEC63 CFL1 ARHGDIA EEF1A1 ATP6V0C PMEPA1 FXYD5 RUNX1 MDH2 CYB5R3 GPAM PDIA3 GABARAP TGFBR3 EMILIN1 KRT81 CRISPLD1 EIF3B ZNF217 CBX3 PBXIP1 TPP1 ANXA5 HDLBP CXCL13 ELOVL2 LIMCH1 PCGF2 ALDH3B2 RPL18 CCT4 IFI27 ELF3 ST14 COL6A1 PDGFRA RETSAT PLIN4 TUBA1A MCM4 SORBS1 CAMK2N1 KAT6B ALOX15B RANBP2 CYP4Z1 ERRFI1 SEC62 IGFBP2 SLC7A5 OAS1 DPT TALDO1 ARHGEF12 MMP11 CANX PRDX5 PPP2R1A RPS15A EFNA1 PALLD RPL37 PTTG1IP SCARB2 EPB41L2 EZR DCD SEC22B COL12A1 ECE1 QDPR SDC1 TPM3 HLA-DQB1 CYP11A1 MATN2 KDM4B HMGB3 CARTPT TMEM9 GSN RNF19A PYGL LTBP2 IFITM2 DDOST RABEP1 RYR1 AHCYL1 ENO1 FOSB LMNA UGDH MYL1 IDH1 MBTPS1 SLC25A5 PRRC2C SLC30A8 COX6A1 GSTM2 LRBA TIMP1 PTMS NACA ARNT2 TBC1D9 REEP6 ARCN1 EPAS1 RPL29 FAU HEBP1 OGN SOX4 PRSS8 CEACAM6 STARD10 DDR1 GALNT7 RAN PTP4A2 RBM3 MUC2 PRR4 CLIC6 PREX1 GNS SEL1L WDR6 EEF1B2 COXFA4 RPS5 NME2 GAA TUBB3 RPL28 MARCKS SLC38A2 WDR1 CTNND1 PPIF SPP1 ESYT1 CDK5RAP3 SLC25A6 GP2 TPSB2 ATP8B1 RPL31 TNS3 ZMIZ1 OLFML2B ALDH9A1 CFB SMARCA4 CNN2 TSPAN3 CHIT1 RPSA ECH1 ARPC1B FGG BMPR1B SDC2 SUPT6H USP14 KIT NDUFA13 SNRPB PLIN1 ENAH MYH2 SPINT2 HMGA1 NUP210 NR4A1 PPP6R3 IMPDH2 COL10A1 MATR3 NIBAN1 NUCLEOLIN PAPSS2 MGST1 RPL13A MB SHROOM1 EIF3L VCP CA2 RPL10A CBLN2 EFEMP1 GDAP1 NAMPT HSPA2 PLOD1 SIAH2 GFUS LMAN2 FGD3 COL14A1 S100A6 CTTN PI15 ITPRID2 MLF2 TSC22D3 SERHL2 RPS2 GATA3 CD47 TMED10 TKT TMEM123 PLXND1 TFAP2B ACP5 ITM2B ITGA5 CTSC PSMC5 ADD1 CRISPLD2 ATN1 CAT PLPP5 TNFSF10 HSP90AB1 RPS6 PARP1 GAB2 S100A14 C4A TFF1 PYGM ARF6 MORF4L2 MYH14 ZFP36L2 KCNJ3 GANAB RPL41 SLC3A2 FDFT1 MYBL2 SMARCE1 PTPRF HNRNPC PFN1 RPL8 AGR2 SLC44A1 TMBIM6 IFI30 RPS4X IFITM3 SH3BGRL3 CHPT1 EPHB3 CD46 PSME2 JCHAIN HSPG2 FCGR3A TMCO1 HK1 PAPSS1 EGLN3 XIRP1 ELF5 PABPC4 HTRA1 ALB ANXA1 KRTCAP2 MSN EIF4EBP2 LRP10 TNNC2 DAZAP2 TGFBR1 TPRG1 NELL2 MCAM MLPH SYNPO2 LTBP1 HSPB6 MIA3 COL9A3 SCG2 RPS10 TRPS1 USP22 ASPH SRSF5 EEF1D PRAME KRT14 APMAP CSN2 PRKAR2B USP9X COL5A1 ARF1 TNRC18 SCP2 IL1R1 CRTAP TNS2 IGFBP4 COX6C NARS1 SACK1H MAPT GJA1 CAPRIN1 EIF5A S100A7A KCTD12 FHL2 TNNI1 GDI2 RPSA2 PTGFRN FLNA SRRM2 DCAF7 HBB CIDEC FGB LMAN1 PARP9 HSPA5 TMEM64 PFN2 ITGAV OPRPN BPNT2 PLP1 RPL15 DDX5 SEZ6L2 FAM120A ISG15 TPX2 PPIB NOTCH3 MUC1 PSMA7 ATXN7L3B RPL30 CPNE1 MDK ELAPOR1 CAV1 KIF13B DUSP1 MT2A ADAR DHRS2 COX6B1 SGK3 SLC43A3 DIO2 H2AJ HLA-F PLAU TRIP12 CCT8 ZNF652 AFF3 CLU PUF60 ENG HLA-DPA1 KITLG CD164 RSL1D1 RPL27A CERS6 CTSS C1QB COL2A1 FABP7 CD68 HNRNPK MUCL1 REEP5 PDIA4 KDELR2 CA3 RPS18 SRP14 MYL11 CXCL14 ENPP2 CCL5 PAICS ARHGAP36 UGT2B11 PATJ GRB2 CNOT12 EHF IFIT1 MSL1 CENPF ATP2A2 SERF2 TASOR2 GOLGA4 CRIP2 CYCS WBP11 BCAP31 AKR7A3 CRP ITPR2 ABLIM1 ACTN2 PJA2 TCN1 CD74 COPB2 SFRP4 FSTL1 LYPLA1 RPL14 SPON1 NGRN PTBP3 SF3B1 ARPP19 ZBTB18 TOMM7 RBP1 H2AZ1 MFAP5 CCT6A LTBP3 C1S HMGCS2 PCSK1 NAA50 CLDN1 H3-3A FBN1 S100A10 LARP1 CD177 SLC12A2 AKT1 MET MCL1 MLEC MYL12A UBE2L6 OS9 AZGP1 PDXK CNBP PLS3 PKP1 DERL1 ACAN CTSK PSMD2 MZT2B GUSB RPS29 EIF3E CTSZ VDAC1 NDUFC2 TPM2 GPC3 GLG1 TCEAL4 NFE2L1 GFRA1 DAG1 IFI6 CYB561 VIM SND1 UGT2B4 POSTN PLAAT4 STRAP DES AFF4 CSN3 SRSF1 SLPI NPNT TC2N CD63 AP2B1 AHNAK MAOA PLP2 MYH11 STC1 PPP1CB HNRNPH1 ISLR AHNAK2 TOB1 AMD1 GSTM1 PLK2 TPR NBR1 RPL10 NCOA4 HLA-A TIMP2 FAT1 PRKAR1A CLSTN3 LIPE CSNK1A1 SYT13 TTLL12 FKBP10 FNBP1L IFIT3 ACSM1 EVL SLC5A6 RCN1 H3-3B CCNI DEGS1 AFDN COL4A1 COPA MYO1D HACD3 OAT SPARC CD93 MMP13 IFI16 MDM2 PRRC2B CTSD CYBRD1 FLOT1 PFKFB3 PRDX2 FGFR1 SPINT1 HLA-DPB1 GSE1 ZNF24 ANPEP PLAT CAND1 ANO1 TM9SF3 RPL9 TMEM47 SYT7 ADAM15 NUPR1 CCDC80 IBSP LAMB3 SLC29A1 AKR1C1 FKBP5 JUP APP TSKU RPL27 ADCY1 ABAT ABCD3 DMKN GPAA1 MAGED2 CST3 SKP1 SAA2 LAMB1 NONO GLA ATP5F1B CLTC ADAMTS1 CTSF SORT1 EIF4A1 DLK1 RNASE1 STMN1 CDK2AP1 CD59 CSRP1 THBS1 ITIH5 MAP4K4 ENSA ANGPTL2 AP2M1 SEPHS2 HECTD1 CAPN6 MCCC2 GRINA FLNB SCGB2A2 ITGB5 SYNE2 TXNDC5 HDGF EIF4EBP1 FZD4 WASF2 UCP2 LGALS3 EIF2AK1 PRSS23 ATF4 PPP1R1B FDCSP PPT1 DNAJC1 ELOVL5 GRN LYZ IGSF3 ANXA6 LAPTM4B TXN TCAP ACSL1 TCIM LCP1 ATP6V0B MFAP4 SEMA4B ASS1 DHX9 MYBPC1 TRPA1 WASHC5 SMARCD2 TOMM6 DPP7 RPL36 TPM4 NDST1 MXRA8 PXDN EFHD1 PSAP KRT6A BPIFB1 HPX LEP MIMS2 HLA-DQA1 EGFR PLOD2 CRABP1 RPS3A PTK7 PRDX3 FN1 ATP5F1E CLIC1 CILP CD99 RPL17 PHB2 RPS23 ATP6AP2 MYB MAP3K1 SERPINA1 OAS3 CDC42 PGAP3 DPYSL2 STEAP4 GOT2 GAS6 DNAJA4 SFPQ MUC6 FCGBP FTL MYC DSG1 PRRX1 PRRC2A NCKAP1 ACTA1 AKAP9 CDC42SE1 DNAJA1 PBX1 GAPDH GSTM3 C1orf21 SCRN1 B2M ITPR3 BCL2 DPYSL3 MCM7 OAS2 ILF3 TM2D2 SERP1 SYNPO IARS2 NRIP3 GASK1B DST NCOR2 LIPA GLUL ANO6 CTNNA1 GOLGB1 GSPT1 JAK1 LAD1 RIGI HIF1A HSPB8 PLEKHF2 NOP53 ZNF106 COL17A1 CRIP1 AUTS2 MMP1 NPY1R COL4A2 LIFR RALY PRKACB RPL26 XPO1 KRT5 ZC3H11A PI3 OLFM4 WIPF2 VCAN HADHA HNRNPA2B1 RPS9 SEC31A MTUS1 UBR4 MUC16 PPDPF S100A16 ARHGAP29 FBL NUMA1 TUG1 RALGAPB PTPRK MARCKSL1 EEF2 GFPT1 SEC14L2 MUC5B VAV3 NOMO1 TMT1A CGA SCGB1D2 SUB1 SCPEP1 CX3CL1 FTH1 PNPLA2 DDIT4 VWA1 LACRT KRT13 LAMC1 DEGS2 RACK1 ACACA HNRNPF ANTXR1 DSC2 S100A9 DSTN COL11A1 QSOX1 NEBL HFE MRC2 PRPF8 TUBA1B ELP2 SSR4 FXYD3 NRAS RPS27A NDRG2 ANKRD17 MYL6 PRKCSH SQLE KLK14 APH1A TTC39A MRPS30 EFR3A KIAA0040 NDRG1 HSPA1A NIPSNAP2 CLIC4 SIK1 SAR1A PRDX1 RAD21 BCAS1 S100A1 HM13 CRACR2B SUSD2 SQSTM1 NSD3 TMED9 SPTBN1 DHCR24 IPO5 TK1 RPS11 GNB1 RPLP2 TM9SF2 INSR ZFAND5 CREB3L1 PEG3 LCN2 BMI1 ASAH1 GALNT6 CNN1 RBBP4 S100A8 BPIFA1 SLC34A2 RPLP0 F13A1 PSMD4 OAZ1 ACTG1 CIRBP PRCP HLA-E CRISP3 IFI44L TFRC DBI SMARCA2 CBX1 ST6GAL1 CHPF TUBB4B XDH SON RAB6A WBP2 SEC16A RPL11 EDEM3 MSMB PEBP1 COL11A2 CALM3 NFIB SNRNP200 NEB SF3B2 LAMA4 ACTG2 RAB5B APBB2 ANP32B CACNA1H THSD4 CLDN4 LRP1 PGRMC1 UBA52 RPS19 SPTLC2 RPS3 LASP1 DDB1 BAG1 ACTR3 IDI1 CPE ADGRG1 IFITM1 OLFML3 CDH1 RGS5 FNDC1 NPTX1 SYT1 BTF3 SCD SUN2 IGSF1 CRAT OGT CCN1 NUFIP2 RPL35A NTS CYP4X1 KDM5B LRRC59 PNMT CHRDL1 MYOF FRZB SRCAP SYTL2 RPL38 AOC3 FKBP9 MEGF9 MMP14 ZYX KRT23 PAK1 KLK6 CTNNB1 YWHAB UGP2 ZFP36 OSBPL8 GOLM1 PKM CAPN1 COPG1 ERLIN2 MACROH2A1 MX1 C7 TRAM1 RARA ALDH2 UBC CPNE3 ZG16B RPL7A ATF3 NDUFS5 TP53INP1 AQP1 GJB2 HIPK2 CNOT1 MED24 PSMA6 LBP TRAF4 GRIA2 CSDE1 SAT1 CASC3 FDPS MBNL1 JUN FCGRT SLC25A39 CCDC47 CAPZB SSRP1 PSME1 CALML5 DUSP4 VMP1 REPS2 ACADVL CES1 PYGB CD9 ARPC3 TXNIP CAPS CDH3 CCT2 GHITM ARF3 CRABP2 SLC44A4 CDV3 COL18A1 SCGB3A1 ADIPOR1 RDH10 HSPA9 FOXA1 LDHB CHMP4B SERPING1 ARFGEF2 CASD1 UBB SH3BP4 MYL2 IER2 MSLN NR2F2 GPRC5A TAPBP COL6A2 SRSF6 RCAN1 C3 F11R CYC1 TACC1 AKR1C2 KRT19 EGR1 TMEM132A TOP2A PLAAT3 UBE2Z CSPG4 TAT CD151 IGFBP3 COMP RET SELENBP1 C1QC EIF2S3 TNNC1 DEPP1 HIGD1A PARP10 TFAP2A KPNB1 PFKL MAT2A YWHAZ SELENOM RGS2 PRDX6 HLA-C P4HB CEACAM5 MIEN1 RIMS4 FABP4 CXCR4 C1orf198 BUB3 PTGES3 ARL6IP5 HNRNPA3 CBX5 ELN ERGIC3 KRT1 CALCOCO2 S100A4 MED1 TPI1 PROM1 DSG2 CAST NRAP RPS21 TFCP2L1 AHCY ITGB2 PGK1 MAPKAPK2 BSG ARL6IP1 CDH11 SUMF2 ATP1B1 TRIB1 MKNK2 CRIM1 ELOB YWHAE PDLIM1 SMARCC1 FOXM1 MKI67 RPS6KB1 AARS1 KPNA2 CD52 JUNB RAB1B SELENOP ACTR2 MYO6 KRT18 CDK12 PHGDH LPGAT1 FOXP4 DSP RPS25 DUSP6 ICAM1 PRLR CKAP4 SMC1A SERPINA6 SERPINA3 IL32 MYLK NRIP1 GPI ACTA2 PRKDC BTG2 HNRNPUL1 MAGED1 CKAP5 RPS16 RPN1 ANP32E ORM1 IER3 XRCC5 LTF OBSCN PTPN1 SORL1 HP1BP3 NECTIN2 KTN1 RTN3 HLA-DRB1 KLHL41 ATP1A1 BTG1 COL16A1 RBBP7 KCTD3 STOM TUBA1C NUCB2 PALM2AKAP2 HDC RARRES1 ASPN CD109 SUCO CHMP2A KDM2A PRG4 CTDSP2 RPS8 RPL3 KLK5 GPX3 EIF3A STAU1 PICALM COPZ1 SERPINF1 PIK3R1 UQCRB ACTN4 EXOC2 GLUD1 S100A13 LDHA PDIA6 SLC7A2 NCAN RGL2 PERP YAP1 SLC2A1 CST5 WDR26 GNAS CAV2 MAZ RBBP8 ATP2B4 PFKP H2BC21 DNAJB1 CNN3 EIF3K ARID5B ZNF703 AIF1L AGRN HID1 TOMM20 ATP5F1A CCT5 TAP1 APOL6 TAGLN2 DDX3X PIEZO1 HMOX1 GPAT4 MAP1B RNF187 PCBP2 ACACB DCLK1 ETS1 APOD SLC1A4 SLC2A10 MICAL2 MED13 CALML3 GRB7 THBS4 ARSD GDI1 PDK4 CA12 GNB2 GREB1 STMN3 RAP2C CMTM6 FOXO3 MGP TFDP1 TNNT3 ITGA11 COL15A1 TSPAN13 ZNF587 SPTAN1 LDB3 HUWE1 ITGA3 XIRP2 THAP12 LAMB2 CS EID1 EPRS1 PODXL SVEP1 ESR1 AGR3 CREB3L2 CALR IDO1 PTGES PMP22 GSTM5 WNK1 CXCL9 PARD6B SRPRA MBOAT7 PTK2 CALD1 URI1 CITED2 TAX1BP1 CYB5A RPS7 TMED2 SLC27A2 XBP1 SLC44A2 CAVIN1 ANKRD50 EIF6 S100A2 SERPINA5 KRT4 ARFGEF1 GYG2 AKAP12 KIF5B NAP1L1 S100A11 PIK3R3 SERPINB5 PFDN5 SULF2 PPA1 NCALD SETD7 FMO2 HLA-B VCAM1 EPHB4 NPC2 CLSTN2 C1R TGM2 SPARCL1 LRRC15 TSPO FOS PLD3 NME1 PDE4DIP SLC40A1 NPM1 PSMB4 GTF2I HNRNPA1 RPL6 CCDC117 FBLN1 RAB11A DMBT1 SUPT5H RAB7A GPNMB AQP3 H2AC6 S100A7 VIRMA STAT3 ERBB3 RPL34 ADH1B IGFBP7 BGN HBA2 ACLY COL5A2 PADI2 FRMD6 P4HA1 OGA KRT6B LGALS3BP PRNP ESYT2 NUCB1 SORD STIP1 PDXDC1 LITAF SH3D19 UBE2V1 HK2 G6PD ANKH CTSB CHGA ECEL1 KAT6A RPL23A PLVAP CYP2A6 SMG1 PPIA APOC1 HSPH1 SVIL FADS2 CITED4 NUCKS1 MIF HINT1 NTRK2 STAR LRP5 VCL FKBP1A DDX17 TNNT1 FKBP4 EIF4G2 SHROOM3 STARD3 KDELR1 LONP2 BLTP2 TF BCAM H2AC18 MLLT6 PSD3 RPLP1 KIAA0319L ATP2A1 CHD4 RPS13 LRIG1 LMO4 ADNP DEK SEPTIN11 H1-0 ENPP5 PSMB3 SET HGSNAT NCAPD2 EMC10 RNF213 CAP1 MYOZ1 CNTNAP2 ARRDC3 AHR TCP1 MYH7 EEF1G COL6A3 EIF1 SLC25A3 EPCAM NES GPX1 H1-10 H1-2 RPL19 PIP4K2B OXTR ACTB TTYH3 LRPPRC PCBP1 G0S2 FHL1 MEST MTSS1 DCAF10 FASN COTL1 COX4I1 RPS20 IGF2 CSTB MRTFB AREG SEC61G BRD2 ETV6 IGF2R CCDC74A ASH1L ATP9A ADAM9 NHSL3 RERG ECM1 PIGR RHOB CAPN2 HP YWHAQ HSPD1 LGALS1 CHI3L2 FGFR2 FAM234B NPEPPS C6orf15 CRYAB KRT16 TLE5 SERINC2 TNXB CHCHD2 PLTP CDC42EP4 SULF1 IL6ST IQGAP1 TRIM29 ABCC5 PHB1 GNAI2 RPL35 MMP7 A2M RPL12 NHERF1 CREB3L4 ATAD2 TOP2B TTN YBX3 RPL37A DHX40 VDAC3 AMFR CALM1 MED13L NTN4 HSPA8 RAD23B ANXA2 SLC39A1 ARHGDIB SREBF1 BCHE SARAF SLITRK6 TBL1XR1 TMBIM1 MTDH WIF1 RBM39 CD163 EEF1A2 SFRP2 CELSR2 SPTBN2 SCNN1A DCN PSMD3 GPC1 ADAM12 SREBF2 TBX3 VPS28 ZFP36L1 HNRNPAB LPCAT1 KRT10 AARD ST3GAL1 AGTR1 MRFAP1 PCNA RAB31 YME1L1 MYL12B FGA IRAK1 CIB1 ATP5PD HSP90B1 PPP1CA CORO1B ABCC11 TMEM181 FRS2 RPS15 APLP2 EGR3 IL13RA1 EIF3CL CDK4 PROM2 CACNG4 PDCD4 UBR5 S100P HMGN1 ASH2L FBLN2 DDHD2 TMEM176B SELENOW SUSD3 THBS2 CCT7 RAMP3 CCND1 SAA1 ENPP1 CEL SERINC1 ADIPOQ SDCBP PARK7 LAMP1 FMOD ABHD2 NAT1 SLC4A7 SERBP1 LAMC2 VAT1 CALM2 CYP1B1 TSPAN15 TNFAIP2 GBP1 SOCS3 HPGD SFN SUMO2 PGGHG PTN THY1 PIGT NIBAN2 ARHGAP32 STK38L CXCL12 EIF5B TGFBR2 ALG8 NFIX CLEC3A UBD NKAIN1 PEA15 SELL NPDC1 SOX10 C6orf62 TPM1 PLPP3 CLNS1A SERPINH1 CHGB CP TNC LY6E IGFBP5 UBA1 AMIGO2 MACF1 SHISA5 SYNCRIP SSR2 STAT1 VPS35 USP25 DCXR PDLIM5 LAMA3 MPZL1 CELSR1 GBP2 LGMN CXCL10 PARP14 ARF5 CPD MYL9 ERGIC1 PTPRT MAP4 PLEC PRXL2A TFF3 PCOLCE EMP2 NRP1 NID1 ST13 NAPA LAPTM4A SLC7A8 ACTN1 ITPR1 SYNGR2 AEBP1 PKN1 TLN1 SDC4 EIF5 USP32 RPS17 EIF3D G3BP2 TPD52 DHCR7 GPC4 NQO1 UQCRQ HSP90AA1 RPS14 RPL13 SERPINE1 MMP9 NET1 SNX3 DLG5 TAP2 ADIRF CCDC6 YWHAG SLC1A1 EIF4G1 CXCL17 CD44 PRPF6 EIF4B SLC39A7 CDC50A SHISA2 SCGB2A1 TM4SF1 GLO1 ARF4 SLC38A1 ANXA11 TEX2 PHLDA1 HYOU1 TRIM28 ATP6AP1 FSCN1 COL1A2 MTCH1 COL1A1 ORMDL3 CPB1 LRP2 MYOC DGAT2 ITGB1 TGFBI SOX9 RPL23 CCT3 ARHGAP35 YBX1 PTPRC RPL18A TMEM150C KIAA1217 SEC61A1 JUND DSC3 LAPTM5 CHD3 WFDC2 RPL24 RBM47 TMSB10 PTPN11 NCSTN AZIN1 BST2 TRARG1 RHOC ACSL3 TPT1 PCYOX1 KLHDC7B RAC1 KRT17 IGF1R GNG12 AGPAT2 CLSTN1 SLC39A6 SEPTIN9 PTPA LRATD2 TNS1 CCN2 EIF3M SLC1A5 FKBP8 ARPC5 CHAD EIF4A2 PEG10 HSPA1B KRT8 TAGLN SSR1 C1QA PTP4A1 SLC39A8 SEMA3C
Column: 42256_2025_1052_MOESM3_ESM.xlsx-DLV1_RNA_Seq-sig_genes; 42256_2025_1052_MOESM3_ESM.xlsx-DLV2_RNA_Seq-sig_genes; 42256_2025_1052_MOESM3_ESM.xlsx-DLV3_RNA_Seq-sig_genes; 42256_2025_1052_MOESM3_ESM.xlsx-DLV4_RNA_Seq-sig_genes; 42256_2025_1052_MOESM3_ESM.xlsx-DLV5_RNA_Seq-sig_genes; and 5 more

Genes (68): MAP2K4 DNAH11 APOB CDH1 PIK3CA GATA3 DNAH14 RELN BLTP1 ABCA13 PRUNE2 MYCBP2 MUC4 VPS13C AKAP9 PCLO PTEN MYH9 TEX15 MUC16 FLG MDN1 MUC5B DNAH8 LRP2 XIRP2 CSMD2 SYNE1 RYR1 NEB MXRA5 SYNE2 USH2A NF1 ZFHX4 RYR3 CSMD1 MUC17 LRP1B DYNC1H1 HMCN1 TBX3 DNAH9 HUWE1 TTN NCOR1 SPTA1 KMT2D CACNA1E MAP3K1 FAT1 FAT3 ARID1A CSMD3 ADGRV1 DNAH17 OBSCN RYR2 KMT2C FCGBP DST SPEN PKHD1L1 FOXA1 TP53 HYDIN RUNX1 DMD
Column: 42256_2025_1052_MOESM3_ESM.xlsx-DLV1_SNVs-sig_genes; 42256_2025_1052_MOESM3_ESM.xlsx-DLV2_SNVs-sig_genes; 42256_2025_1052_MOESM3_ESM.xlsx-DLV3_SNVs-sig_genes; 42256_2025_1052_MOESM3_ESM.xlsx-DLV4_SNVs-sig_genes; 42256_2025_1052_MOESM3_ESM.xlsx-DLV5_SNVs-sig_genes; and 5 more

Paper: PMC12283373
